Paper: PMC7736086
Gene lists read by software from the paper's tables and supplementary files (Rummagene). Names were converted to human gene symbols, whatever the organism studied; row order is not kept.

Column: DataSheet_1.docx-1-Primer
Caption: different fields (non-overlapping) in each group. Information on the antibodies used is provided in **Supplementary Table S1**  Click here for additional data file
Genes (7): CCL17 CCL22 IL13 IL31 IL4 IL5 IL6
